Source: Rummagene, which extracts columns of genes from supplementary tables. Genes are given as human symbols even where the study used another organism, and not in the table's order.

Genes (5): GAPDH, IL10, IL2, IL4, IL6
Column: 41392_2025_2207_MOESM1_ESM.docx-2-Gene; 41392_2025_2207_MOESM1_ESM.docx-2-Unnamed_1

Paper: PMC11985979
